Gene lists read by software from the paper's tables and supplementary files (Rummagene). Names were converted to human gene symbols, whatever the organism studied; row order is not kept.

Genes (11): ADAM12, AMIGO3, FLT1, FZD9, GAPDH, GZMB, IGF1, INHBA, L1CAM, MMP20, RUNX2
Column: Table_3.xlsx-sequence_of_primers-Supplementary_Table_3_Sequence_of_primers_related_to_this_article
Caption: relative expressions of target genes. The specific primers used for qRT-PCR are listed in **Supplementary Table 3**  Click here for additional data file

Paper: PMC8063044
